Paper: PMC12088383
Gene lists read by software from the paper's tables and supplementary files (Rummagene). Names were converted to human gene symbols, whatever the organism studied; row order is not kept.

Column: pnas.2426102122.sapp.pdf-0-Identified
Genes (9): AUNIP, CDK4, CHAF1B, CHEK1, FAM168A, FYRD1, GNB1L, PCNA, SH3GL1
